Source: Rummagene, which extracts columns of genes from supplementary tables. Genes are given as human symbols even where the study used another organism, and not in the table's order.

Genes (6): CCL3 CCR5 IL17A IL17RA IL2 IL4
Column: jvms-82-027.nxml--Gene
Caption: were designed using the publicly available web based Primer3 program and are listed in **Table 1**  Primers used for real-time PCR expression analysisIL-2ReverseIL-4IL-12p40IL-17AIL-17RAIL-21IFN-γCCL3CCR5β-actin

Paper: PMC6983659
